Paper: PMC7548234
Source: Rummagene, which extracts columns of genes from supplementary tables. Genes are given as human symbols even where the study used another organism, and not in the table's order.

Column: ijn-15-7569.nxml--Upregulated_Gene
Caption: upstream regulators in RNA-Seq analysis of NPC cells treated with GO-PEG-erlotinib are listed in **Table 1**  The Top 10 Upregulated and Downregulated Genes and Their Corresponding Upstream Regulators in RNA-Seq Analysis of NPC Cells Treated with GO-PEG-ErlotinibSNAI1ART5NPTX1HIST1H2BJART1SLC6A12SLC17A7KCNE1BKLHL41SUCNR1
Genes (10): BORCS8-MEF2B C7orf25 CHAC1 CYP1A1 ELAC1 FGFBP3 KRCC1 MAGI2 RGPD4 SPRN

Column: ijn-15-7569.nxml--Downregulated_Gene
Genes (10): ART1 ART5 H2BC11 KLHL41 LOC102723475 NPTX1 SLC17A7 SLC6A12 SNAI1 SUCNR1
